Gene lists read by software from the paper's tables and supplementary files (Rummagene). Names were converted to human gene symbols, whatever the organism studied; row order is not kept.

Genes (9): IFNA1, IL10, IL18, IL1B, IL1RN, IL2, IL4, IL6, TNF
Column: 40104_2024_1047_MOESM1_ESM.docx-0-Unnamed_0

Paper: PMC11170840
